Paper: PMC8834139
Source: Rummagene, which extracts columns of genes from supplementary tables. Genes are given as human symbols even where the study used another organism, and not in the table's order.

Column: cancers-14-00824.nxml--Gene_Type
Genes (8): ALK, BRAF, EGFR, ERBB2, KRAS, NRAS, RET, ROS1
